Paper: PMC12659673
Source: Rummagene, which extracts columns of genes from supplementary tables. Genes are given as human symbols even where the study used another organism, and not in the table's order.

Column: cro-2025-0018-0001-549360.nxml-Table_1-Gene
Genes (8): BRCA1, CDKN2A, CDKN2B, KEL, KRAS, MTAP, SMAD4, TP53
